Paper: PMC4434541
Source: Rummagene, which extracts columns of genes from supplementary tables. Genes are given as human symbols even where the study used another organism, and not in the table's order.

Column: 12014_2015_Article_9083.nxml--Unnamed_2; 12014_2015_9083_MOESM2_ESM.xls-Sheet1-Unnamed_3
Caption: samples obtained from SW1990 cells treated with 1,3,4-O-Bu3ManNAz analog, representing 55 different glycoproteins (Table **2**)  Identification of azido-sialic acid modified N -linked sialoglycoproteinsICAM1CD142GAPDCTSDNT5ETHBDB3GNT2ItgavCTSCItgb1GOLM1PLAURAlcamDDX18DSG2M6PRcpdCD109TIMP1TFRCRFNGCD63LGALS3BPMSLNPPIAL3plxnb2ALPIMICAPCDH1SLC44A2cspg4EPHA2ppiBlamp1lamp2ITGA10PRNPMPZL2CD59Susd2TM9SF3CEACAM5TSPAN3TSPAN13SLC3A2C20orf3hyou1PTPRJsez6l2
Genes (36): THBD, ITGA10, RFNG, CD109, ICAM1, CEACAM5, TSPAN3, ALPI, CTSC, LGALS3BP, SLC44A2, M6PR, PLAUR, TIMP1, GOLM1, GAPDH, SLC3A2, CD63, F3, NT5E, EPHA2, PRNP, APMAP, PTPRJ, PCDH1, DDX18, MSLN, TM9SF3, CD59, MPZL2, B3GNT2, MICA, CTSD, DSG2, TSPAN13, TFRC
